Paper: PMC12308455
Source: Rummagene, which extracts columns of genes from supplementary tables. Genes are given as human symbols even where the study used another organism, and not in the table's order.

Column: ol-30-03-15190.nxml-Table_I-Gene_symbol
Genes (17): CRKL, SH3BGRL2, PGLYRP2, CORO1B, SOD1, ARHGDIA, FHL1, PRDX5, TALDO1, FCN2, KIF2A, LBP, FGA, SAA1, KRT13, ACTBL2, RAB21

Column: Supplementary_Data2.xlsx-Table_SIII-Unnamed_1
Genes (592): NPAS2, PTPRJ, TUBA1A, SERPINA3, GLIPR2, LAMP1, VTN, ANXA5, SH3BGRL3, PLEKHB2, APOL1, ANXA6, SMIM5, PARVB, C3, KRT14, CD44, MYLK, LHFPL2, DARS1, RHOC, KRT75, LDHB, LIMS1, KLHL31, RAC2, F5, NHERF1, ACTA1, APOA5, GNB1, CD9, RAB19, SEC23B, CAPNS1, FCN1, ADD2, C4BPA, HAMP, HSP90AB1, PCBP3, THBS1, ANXA4, DSTN, C9, CAPZB, RAP2B, ADCY5, CLDN5, RAB8A, HSPA1B, TTR, FLNA, STXBP2, VAMP7, SLC7A1, RAP1B, ANXA7, RRAS, GNB2, GC, KRTAP2-4, ACHE, STOM, DAPP1, TOLLIP, SPINK5, FYB1, C4A, SUSD3, GNB4, TPT1, TUBB1, ARPC1B, CD46, HPR, JAM3, RAB6A, MSN, HLA-A, TUBB8, MYL9, RAB5C, RHOB, HSPA8, CFH, SPTB, MPP1, RHD, PPM1M, DOK3, ALB, DSG1, CRKL, PDGFC, CYBRD1, LRRC32, CPNE1, TAGLN2, PDCD6, KRT6A, APOD, LYN, ATP6V1A, BSG, SLC18A2, RAB11A, CORO1B, FGA, WBP2, MGLL, OIT3, TUBA4A, CNDP2, APCS, ERMAP, PNP, ACTR2, SELP, CLIC1, ADD1, KRT9, RALB, HEBP2, SNCA, ATG9A, CHMP6, GP6, PRDX2, PSTPIP2, EPB42, DPYSL2, CNP, SOD1, ANK1, ITIH2, VCP, PIP4P2, SLC2A1, ITGA2, ANKK1, TSPAN9, YWHAG, PRKACA, LPA, UBASH3B, TUBB4B, TTYH3, CD36, SASS6, SAA1, CRP, PDIA3, C1S, LDHA, PF4, CYFIP1, NCKAP1L, SPTA1, SNAP23, PCMT1, GSTP1, AMBP, AKR7A2, CORO1A, P2RX1, TXN, HLA-E, RAB1A, KPLCE, RAB6B, AKAP19, SAA4, FCN2, ESAM, MYL12B, HPX, MAPRE2, TSPAN33, GSN, RAP1A, CALD1, KRT33B, TMSB4X, STX7, ORM1, TREML1, EPB41, ANXA1, MFGE8, FBH1, ITGB1, ACTN1, LCP1, CCT4, SRGN, KRT85, PGLYRP2, ITLN1, C8A, PDLIM1, HRNR, SAA2, DSP, FCER1G, GNG5, TYMP, RBP4, CD59, FLOT2, TLN1, MIF, F10, VSIR, CCL18, APOA4, PARK7, S100A8, STX4, CFB, ITGA5, PPBP, JUP, DAAM1, MAPRE1, FHL1, KRTAP4-4, KRT2, UBA52, UBE2NL, TGFB1, PACSIN2, YWHAE, CD5L, ARL8A, HPSE, PLG, SCAMP2, MPL, CDRT15, GPD2, GNG11, TPM4, PTTG1IP, SERPIND1, RAB7A, IGK, SBSN, A1BG, KRT31, ILK, NCKAP1, KRT77, PON1, PPIA, HBD, PTPN6, VAMP8, APOA1, YWHAQ, SEPTIN7, CSRP1, HBG1, MYH9, RAC1, LGALSL, GP1BA, IDH1, CD37, DBNL, PKM, ACKR1, ATP1B3, KRT1, ANXA11, ALDOA, MMRN1, PEF1, KRT36, ATP6V0A1, CAT, FLG2, ITIH4, PROS1, DCD, FLOT1, PRPF19, SLC43A3, SUSD1, CPNE3, HP, CLCN3, PF4V1, IGLL1, BCAM, TRPC6, PECAM1, YWHAB, MTPN, KRT16, DSC1, LYZ, SEPTIN6, APOC3, APOB, CA1, UBA1, VCL, MGP, CD47, KRT7, GNAQ, KRT10, ABCB6, RASGRP2, FCGR3A, ACTN4, KIF14, TSPAN18, CFL1, S100A9, C5AR1, ITGB3, C1QC, FN1, ITIH1, TSPAN4, ARF3, CD109, CAMP, C16orf54, POTEJ, BASP1, SPN, C5, SMIM1, MYO1G, PFN1, RHOG, ATP1A1, ACTB, ITGA6, APOH, NAPA, MPIG6B, PRDX1, C8G, GPI, PRKAR1A, NAP1L1, DMTN, RAB21, HRG, SCPEP1, PRKCB, TF, C8B, CYBB, TSPAN14, F11R, KEL, PTPRC, DUSP3, AHSG, GNAI3, AFM, SHOX2, SELPLG, EEF1A2, SKAP2, SNX3, CORO1C, ITGAL, KRTAP11-1, SLC29A1, PTPRA, HSPB1, CAVIN2, STEAP3, ALDOC, HDAC7, TBXAS1, MASP1, KRT86, ECE1, ITGB2, CREB3L2, CAPN1, SPP2, C2, WASF2, TKT, JCHAIN, PDCD6IP, SLC3A2, COL13A1, KRT4, ARPC4, TALDO1, SLC44A2, TSPAN2, CTSD, ANG, RAB32, MYADM, GRB2, CD84, ARPC5, PRDX5, ATP2A1, EHD1, SH3BGRL2, ENO1, CTTN, PRDX6, ABI1, YWHAH, HLA-B, SERPINC1, MINDY1, CXCR4, HSP90AA1, EVA1B, GYPC, CD226, B2M, STX2, WDR1, CAPZA1, HLA-C, GP1BB, GP9, KRT84, C1R, GNA13, BLVRB, CFHR5, ITGA2B, F2, SEPTIN11, KRT13, VASP, TWF2, AGT, ESD, RASA3, LY6G6F, PIP4K2A, F13A1, APOE, C1QB, INF2, IGSF8, RAB10, SAR1A, AQP1, KPRP, PLTP, PDE4D, ANXA2, GNAZ, SACM1L, CLIC4, ACTR3, BIN2, EHD3, C6, KRT5, SERPINB1, KIF2A, KRT83, ICAM2, ADAM10, RAB5B, RHOA, ANXA3, NCK2, ARHGAP18, APOC2, BRIP1, PRSS3, SERPINA1, GSTO1, EXOSC7, APOM, CP, KLKB1, PLEK, LAMTOR5, SEPTIN2, CA2, HSPA5, CD151, TPM3, CALM3, APOA2, FERMT3, ARHGDIB, UNC13D, CFP, VILL, RSU1, URI1, LRP1, PGK1, CIB1, YEATS2, ACTBL2, RNF11, MDH1, PLP2, SDCBP, GDI2, GNG12, KRAS, COLEC11, CLU, GPX1, TUBB, HBB, ITGAM, ATP6V0D2, FHOD1, TAOK1, ARRB1, TFRC, C1QA, SRC, YWHAZ, HLA-DRA, RAB1B, PLXNA4, P4HB, CAP1, KRT34, CAPZA2, KNG1, GNAS, LGALS3, FCGR2C, TFPI, RAB14, RAB8B, SRI, ARPC2, AGTRAP, GAPDH, RAB27B, PGD, SLC2A3, TBC1D10B, BROX, UGP2, COTL1, ALOX12, N4BP1, TPM1, ARHGDIA, A2M, ANO6, SH3BGRL, ITLN2, KRT81, MYL6, ATP6V0D1, PEAR1, ATP2A3, SLC4A1, KRTAP13-1, TGFB1I1, EEF1G, C7, TUBA8, BRK1, PKHD1L1, S100A6, CALR, VPS37C, MYCT1, CDC42, BST2, GDI1, STX11, SLC1A5, CASP6, VAMP3, GNAI2, LBP, ZYX, ARPC3, C4BPB, TSPAN19
